Paper: PMC10590311
Gene lists read by software from the paper's tables and supplementary files (Rummagene). Names were converted to human gene symbols, whatever the organism studied; row order is not kept.

Column: 432_2023_5178_MOESM1_ESM.csv--symbol
Caption: Supplementary file1 (CSV 377 KB)
Genes (62): ABCB5, ACSM3, ADRA1A, ARHGAP11A, ARHGEF39, ASF1B, BMP7, CAPN10, CDH13, CLSPN, CSMD2, CXCL12, CYP2C8, DDX11, DDX59, ECT2, EGFR, EMC3, EPHB2, FANCD2, FANCI, FCAR, FOSB, FUT2, GABRE, GHR, GSTZ1, HES2, HP, IL1RAP, LCAT, LRRC1, LY6E, LYZ, MAPK12, MCF2L2, MDK, MT1X, MT2A, MYEF2, NEK2, NQO1, NR4A1, PKMYT1, PRR11, PRR19, PTK7, RACGAP1, RCAN1, RNF157, RNFT2, ROBO1, SAA2, STAU2, STMN1, STRIP2, TK1, TMC7, TMEM145, TRIM7, TUBB3, UGT8
